Paper: PMC8042303
Gene lists read by software from the paper's tables and supplementary files (Rummagene). Names were converted to human gene symbols, whatever the organism studied; row order is not kept.

Column: gi-20073.nxml--Gene_ID
Caption: The list of inferred target genes with cell type‒specific gene expression is provided in **Table 2**  A list of inferred target genes of SNP-harboring cREs with cell-type specific expressionMyeloidPSORS1C2SFTA2DPCR1MUC21DDR1MUC22DGKDPOU5F1CCHCR1PSORS1C1VARS2TIGD1KLHDC10CHRNDC6orf15PRR3GIGYF2ZNF322MDC1HYLS1IL1R1BLOC1S2CLEC4ECD84CHUKPPP1R18
Genes (26): DDR1, CLEC4E, KLHDC10, MUC22, CHRND, MUCL3, PRR3, PSORS1C2, VARS2, C6orf15, BLOC1S2, PPP1R18, ZNF322, POU5F1, MUC21, IL1R1, PSORS1C1, SFTA2, DGKD, CHUK, GIGYF2, CD84, TIGD1, MDC1, HYLS1, CCHCR1
